Paper: PMC5250599
Gene lists read by software from the paper's tables and supplementary files (Rummagene). Names were converted to human gene symbols, whatever the organism studied; row order is not kept.

Column: cbm-13-4-407.nxml--Targets_in_HCC
Caption: to regulate the inflammatory signaling mediated by NF-κB and JAK/STAT3, among others, in HCC (**Table 2**)  MiRNAs as regulators of inflammatory signaling in HCCBLVRBVCPTRIM23, C21ORF91TAB 3, IKKαTAK1, TAB 3AKT2IKKγ, TAB 2, TAB 3Lin28ASMAD3NIKMAP4K4OTUD7B, TNIP2GAXCYLDPDCD4TLEIKKβ, IL6RSTAT3c-MetIL6RIRFSMC4IL6S1PR1LIFSOCS1
Genes (17): AKT2, BLVRB, CYLD, IL6, IL6R, LIF, MAP4K4, MEOX2, MET, PDCD4, S1PR1, SMAD3, SMC4, SOCS1, STAT3, TRIM63, VCP
